Source: Rummagene, which extracts columns of genes from supplementary tables. Genes are given as human symbols even where the study used another organism, and not in the table's order.

Genes (75): ZNF695, ZNF99, CMKLR2, SERPINB7, SLC9A8, CC2D2B, ANKDD1B, PRB4, TMEM143, NOXO1, ALPK3, PARP15, UBA5, PODNL1, RNF207, FLG, CD177, HCN4, HACD1, EFCAB13, ACR, TTC22, ANK2, ANKRD61, KCNN3, ADGRE2, SCN5A, FIMP1, CST11, SULT1A2, CEP15, CST9, NUDT7, RECQL, LRRC66, GLB1L2, KRABD2, PRELID2, STX10, UPK3A, DMD, AADACL3, ILDR1, SCN10A, SPTBN5, LCMT2, ASB15, GRAMD2A, ZAN, ZNF100, MYOZ1, AKAP9, BTNL9, CFAP90, TBC1D2, OR2M5, C18orf63, DEFB116, C10orf105, SLC25A13, SLAMF8, PRKDC, MYOM3, LCE5A, NEUROD4, SUMF2, KRTAP3-2, CUZD1, HAP1, CAPN13, ACOX3, NMUR2, TMEM247, CCDC73, OBSL1
Column: 12864_2022_9097_MOESM2_ESM.xls-Sheet1-Unnamed_1
Caption: Additional file 2: Supplementary Figure 2. all SNVs InDels that meets quality control standards

Genes (19): ZFHX3, TTN, KCNN3, CSRP3, ACTN2, MYH6, IRX4, LDB3, MYH7B, DMD, SCN10A, MCTP2, SCN5A, SYNPO2L, LAMA4, LMNA, ANK2, SLC8A1, DMPK
Column: 12864_2022_9097_MOESM2_ESM.xls-Sheet2-Gene
Caption: Additional file 2: Supplementary Figure 2. all SNVs InDels that meets quality control standards

Paper: PMC9890689
